Paper: PMC5376755
Source: Rummagene, which extracts columns of genes from supplementary tables. Genes are given as human symbols even where the study used another organism, and not in the table's order.

Column: EMMM-9-482.nxml--Unnamed_0
Caption: subtypes, we selected a total of 16 genes. The first 10 (Figs 1A and **2**)  List of biomarkers used in the transcriptomic signatureUpregulated transcripts in MYC‐high cohortKPNA2PLK1SRMRFC4MCM2RUVBL2MAD2L1CCT4CADDownregulated transcripts in MYC‐high cohortBCL2L15RAB25TXNIPCTSEERN2
Genes (14): TXNIP MAD2L1 CCT4 RAB25 SRM KPNA2 CTSE ERN2 PLK1 RUVBL2 MCM2 RFC4 BCL2L15 CAD
